Paper: PMC2639552
Gene lists read by software from the paper's tables and supplementary files (Rummagene). Names were converted to human gene symbols, whatever the organism studied; row order is not kept.

Column: 1479-5876-6-80.nxml--Dendrimer_generation_G
Caption: The physical properties of naked PAMAM dendrimers (Starburst G**1**)  Table 1 - Physical properties of PAMAM and Gd-PAMAM dendrimer generationsG1G2G3LowlyconjugatedG4StandardG4G5G6G7G8
Genes (5): GPANK1, CLIC1, BAG6, PRB3, MSH5
